Paper: PMC12812573
Source: Rummagene, which extracts columns of genes from supplementary tables. Genes are given as human symbols even where the study used another organism, and not in the table's order.

Column: fvets-12-1716588.nxml-Table_1-Gene_symbol
Genes (5): MAPK14, ACSL3, SLC9A3, PPP2CA, FOS

Column: Table_1.xlsx-Differentially_expressed_genes-Gene_Symbol
Genes (112): STOML2, AASDHPPT, RCBTB1, PPP1R14B, TGFB1, RYBP, PPM1G, PRMT5, MCAM, FOS, PRPF38B, MEP1B, TLR4, ARVCF, ZNF106, ACTG1, TSPAN33, SDF2, HADHB, GOLGA5, PAFAH2, COL9A1, PPTC7, SIPA1L1, MAPK4, RSL24D1, CACNB2, SLC6A15, ZDHHC16, GALNT10, ANKRD28, GSDME, COTL1, AKR7A2, DEAF1, EDC3, LYN, RNF103, DR1, AMZ2, SELENOS, DNAJB14, FKBP9, HSPB3, CREBZF, NR4A3, YIF1A, RTCB, DHCR24, SAP30, SSR2, GMPR2, CC2D2A, CALU, TSR2, TRUB1, TMEM47, NDUFAF1, TOMM40L, ABI3, SLC35F6, CP, NCOR2, TRIM27, ACSL3, PAK6, RBMS1, CCDC6, SELENOI, CMTM6, TENT5A, TRIP4, DNAL4, RAPGEF1, CCDC120, WNT2B, UTP3, SNAP47, USP21, MFAP1, SLC9A3, AGAP3, GAPDH, CACHD1, EHD1, GRK5, ETV7, HYOU1, PODXL, RTL6, SNRNP40, ARHGEF12, PNPLA2, STK38, PPP2CA, ODF2L, FAR1, ALDH1B1, MRPL46, CPNE1, NUP153, SCAMP2, AK3, LITAF, TMEM248, LIN37, JOSD1, DHRS7, TMEM140, MAPK14, SLC46A3, SNX14
